Source: Rummagene, which extracts columns of genes from supplementary tables. Genes are given as human symbols even where the study used another organism, and not in the table's order.

Genes (16): CD226, CD27, CD28, CD84, FCGR3B, HCST, KIR3DS1, KLRF1, KLRK1, LILRB1, LY9, SLAMF1, SLAMF6, SLAMF7, TNFRSF13B, TNFRSF4
Column: 42003_2026_10514_MOESM2_ESM.pdf-0-Names

Genes (8): CCL2, CCL3, CXCL8, ICAM1, IL1B, IL6, TNF, VCAM1
Column: 42003_2026_10514_MOESM2_ESM.pdf-2-Proinflam_matory

Genes (5): GNLY, GZMA, GZMB, NKG7, PRF1
Column: 42003_2026_10514_MOESM2_ESM.pdf-2-Cytotoxici_ty

Genes (8): ABCG2, BMI1, CD34, CD44, CTNNB1, EPAS1, EZH2, HIF1A
Column: 42003_2026_10514_MOESM2_ESM.pdf-2-Stemness

Genes (7): CCR5, CXCR3, CXCR6, ITGA1, ITGA4, ITGAE, ITGAL
Column: 42003_2026_10514_MOESM2_ESM.pdf-2-Tumor_infiltration

Genes (8): CXCL8, IL10, IL1R1, IL1R2, IL1RN, IL2RA, IL4, IL6
Column: 42003_2026_10514_MOESM2_ESM.pdf-2-CRS

Genes (8): CA10, CRTAM, CXCL13, CXCR6, DUSP6, IL10, IL2, IL23R
Column: 42003_2026_10514_MOESM2_ESM.pdf-2-Tissue_resident_memory_T_cells

Genes (8): CD69, CRTAM, ID3, IFNG, RGS16, TFRC, TNF, TNFRSF9
Column: 42003_2026_10514_MOESM2_ESM.pdf-2-Activation

Genes (5): MAPK1, MAPK3, NFKB1, NOS2, PTGS2
Column: 42003_2026_10514_MOESM2_ESM.pdf-3-SELE

Genes (12): KLF4, LGR5, MYC, NANOG, NES, NOTCH1, POU5F1, PROM1, SOX2, TWIST1, ZFP42, ZSCAN4
Column: 42003_2026_10514_MOESM2_ESM.pdf-3-KDM5B

Genes (13): AGER, CCL2, CCL3, CCL4, CSF2, CSF3, CXCL10, CXCL9, IFNA1, IFNG, IL6ST, TNF, VEGFA
Column: 42003_2026_10514_MOESM2_ESM.pdf-3-IL6R

Genes (20): AFAP1L2, AHI1, CCL3, CCL4, CDK6, CTSW, GNLY, GZMB, IL2RA, ITGAE, KCNK5, KLRB1, KLRC1, KLRC2, KLRD1, PDCD1, PHLDA1, PLS3, RBPJ, RGS1
Column: 42003_2026_10514_MOESM2_ESM.pdf-3-ITGA1

Paper: PMC13748610
